Paper: PMC11904944
Gene lists read by software from the paper's tables and supplementary files (Rummagene). Names were converted to human gene symbols, whatever the organism studied; row order is not kept.

Column: ADVS-12-2412590-s002.xlsx-Table_S8-Table_S8_Differentially_expressed_genes_between_high-risk_and_low-risk_groups
Genes (49): SOX14, PDE3A, SUSD2, UGT1A10, ARGLU1, VEPH1, SLITRK5, HTD2, HP, SMOC1, KCNJ2, C16orf54, NFASC, CAPRIN2, CERCAM, GPC4, SCML4, CARNS1, APC2, ITPKB, GDF11, PCSK1, SLC13A2, TENM1, ARHGEF37, GPR173, LRRN4, CTSC, SFTPC, DDR2, SDK2, GSTM5, SOX11, RYR3, DUSP4, ICOSLG, FMC1-LUC7L2, TNFRSF13B, C1QTNF1, SFTPD, DAAM2, MMP7, MAGEB4, ARL10, ADGRG5, MAB21L1, ATF3, C1orf87, GPR35
